Source: Rummagene, which extracts columns of genes from supplementary tables. Genes are given as human symbols even where the study used another organism, and not in the table's order.

Genes (14): PBRM1, CECR2, CHD7, ARID1B, ARID2, ARID1A, CHD3, SMARCA1, CHDH, BAZ1A, CHD5, SRCAP, INO80, CHD9
Column: fcell-13-1690350.nxml-TABLE_1-Complex

Paper: PMC12634652
